Paper: PMC7918950
Source: Rummagene, which extracts columns of genes from supplementary tables. Genes are given as human symbols even where the study used another organism, and not in the table's order.

Column: ijerph-18-01870.nxml--Sampling_Cross-Section
Caption: in downstream was mainly acidic and oxidizing conditions (295 < Eh, pH < 6.3, **Table 3**)  pH and Eh of PTEs in river waterK1K2K3K4K5K6K7K8K9K10K11K12K13K14K15K16
Genes (10): KRT1, KRT10, KRT14, KRT15, KRT16, KRT3, KRT4, KRT5, KRT7, KRT9
